Paper: PMC5559572
Source: Rummagene, which extracts columns of genes from supplementary tables. Genes are given as human symbols even where the study used another organism, and not in the table's order.

Column: 41598_2017_Article_9164.nxml--Gene
Caption: Five variants were common SNP (MAF > 0.05): 1 in CECR1, **2**  Analysis of the association with BD of rare variants in seven genes related to AIDs1SKATCECR1MEFVMVKNLRP3NOD2PSTPIP1TNFRSF1A
Genes (8): ADA2 MEFV MVK NLRP3 NOD2 PSTPIP1 TNFRSF1A YES1
